Gene lists read by software from the paper's tables and supplementary files (Rummagene). Names were converted to human gene symbols, whatever the organism studied; row order is not kept.

Genes (14): CRB1, GTF3A, IMPDH1, JUN, PDCD2, PRPF31, PRPF8, REPIN1, RHO, RP1, RP2, RP9, RPGR, TULP1
Column: sensors-20-04714.nxml--Identifier
Caption: **Table 1**  Coordinates of access points (APs) and reference points (RPs)Access PointsAP1AP2AP3AP4AP5AP6AP7AP8Reference PointsRP1RP2RP3RP4RP5RP6RP7RP8RP9RP10RP11RP12RP13RP14RP15RP16

Paper: PMC7506799
